Gene lists read by software from the paper's tables and supplementary files (Rummagene). Names were converted to human gene symbols, whatever the organism studied; row order is not kept.

Genes (12): MYD88, IL4, CAT, TLR4, OXSR1, LTF, CCL5, PRLR, TLR9, KEAP1, GPX1, ATOX1
Column: 41598_2025_Article_4515.nxml-Table_2-Gene; 41598_2025_Article_4515.nxml-Table_6-Gene; 41598_2025_Article_4515.nxml-Table_7-Gene

Paper: PMC12181237
